Paper: PMC8745273
Gene lists read by software from the paper's tables and supplementary files (Rummagene). Names were converted to human gene symbols, whatever the organism studied; row order is not kept.

Column: ijms-23-00475.nxml--Gene_Symbol
Genes (47): PCDH19 CTNNA3 CDH17 PPP3CC FYN CDH10 CDH3 MAP3K7 FZD4 ITPR2 CDH13 PCDH11X PCDH15 CDH18 FZD8 CDH19 CDH12 CHD1L EN1 CDH9 CDH8 PLCB1 PCDH9 CDH11 PLCB4 CDH20 FBXW11 CTNND2 PRKCQ PCDH18 PCDH10 TBL1X CDH7 ARRB2 TBXT PRKCA TLE1 PRKCH TCF7L2 PCDH7 DACT1 CDH23 PRKCE WNT5B CCND1 ERBB4 INO80
